Paper: PMC12105455
Source: Rummagene, which extracts columns of genes from supplementary tables. Genes are given as human symbols even where the study used another organism, and not in the table's order.

Column: mmr-32-01-13564.nxml-Table_I-Common_genes_proteins
Genes (15): ALKBH5 FTO METTL14 METTL16 METTL3 METTL5 TRMT112 VIRMA WTAP YTHDC1 YTHDC2 YTHDF1 YTHDF2 YTHDF3 ZC3H13
